Paper: PMC8841607
Gene lists read by software from the paper's tables and supplementary files (Rummagene). Names were converted to human gene symbols, whatever the organism studied; row order is not kept.

Column: fnmol-15-842288.nxml--Targets
Caption: also involved in astrocyte activation, glutamate toxicity, synaptic dysfunction, microglial burst activity, and remyelination (**Table 1**)  miR-21 functions in Neurological disordersTLR4-NF-κB pathwayMAP2K3MMP9FASLGCCL3PDCD4CDC25APPARαLAMP2AFOXOPTENSTAT3RAB11APTEN/PDCD4RECK/TIMP3EGFR
Genes (9): PDCD4 CDC25A STAT3 PTEN RAB11A MAP2K3 FASLG EGFR MMP9
